Paper: PMC7389809
Source: Rummagene, which extracts columns of genes from supplementary tables. Genes are given as human symbols even where the study used another organism, and not in the table's order.

Column: 13287_2020_Article_1820.nxml--Gene
Caption: I digest. RNA was quantified using a NanoDrop Lite spectrophotometer (Thermo Fisher Scientific). RNA (**1**)  Primers used for qPCR of human genesACANCOL1A1COL2A1RPLP0COL10A1RUNX2SOX9IHHBGLAP/PB-OST
Genes (8): ACAN, COL10A1, COL1A1, COL2A1, IHH, RPLP0, RUNX2, SOX9
